Gene lists read by software from the paper's tables and supplementary files (Rummagene). Names were converted to human gene symbols, whatever the organism studied; row order is not kept.

Genes (6): C1S, C8A, IFIH1, IKZF1, RIGI, RNASEH2A
Column: lupus-12-1.nxml-Table_2-Gene

Genes (31): ACP5, ADAR, C1QA, C1QC, C1R, C1S, C2, C3, C4B, C8A, C8B, CYBB, DNASE1, DNASE1L3, FAS, IFIH1, IKZF1, KRAS, PRKCD, PSMB3, PSMB8, RAG1, RAG2, RELA, RIGI, RNASEH2A, RNASEH2C, SLC7A7, TNFAIP3, TNFRSF13B, TREX1
Column: lupus-12-1-s003.docx-0-Gene

Genes (23): ACP5, ADAR, C1QA, C1QC, C1R, C1S, C2, C3, C4B, C8A, C8B, DNASE1, DNASE1L3, IFIH1, IKZF1, PRKCD, PSMB3, PSMB8, RAG2, RELA, RIGI, RNASEH2A, TREX1
Column: lupus-12-1-s003.docx-0-Genes_with_RD-SNVs

Genes (25): BACH2, BANK1, BLTP3A, CD44, FCGR2A, GRB2, IFIH1, IKZF1, IKZF3, IL10, IL21, LBH, LYN, NCF2, PTPN22, PTPRC, RNASEH2C, RNF114, SLC15A4, SPRED2, TMEM39A, TNFAIP3, TNIP1, TYK2, WDFY4
Column: lupus-12-1-s003.docx-1-Gene

Paper: PMC11815458
